Source: Rummagene, which extracts columns of genes from supplementary tables. Genes are given as human symbols even where the study used another organism, and not in the table's order.

Genes (6): ATP6V0A4, ATP6V1B1, CA2, CTNS, CUL3, EHHADH
Column: 12882_2017_774_MOESM1_ESM.docx-0-Gene_1

Genes (6): HNF4A, KLHL3, NR3C2, SCNN1A, SCNN1B, SCNN1G
Column: 12882_2017_774_MOESM1_ESM.docx-0-Gene_4

Genes (5): SLC34A1, SLC4A1, SLC4A4, WNK1, WNK4
Column: 12882_2017_774_MOESM1_ESM.docx-0-Gene_7

Paper: PMC5716019
